Source: Rummagene, which extracts columns of genes from supplementary tables. Genes are given as human symbols even where the study used another organism, and not in the table's order.

Genes (6): HDAC4 PIAS2 PIAS3 PIAS4 RASD2 TOPORS
Column: ijms-23-03281.nxml--Class
Caption: necessary for UBL recognition. These E1 enzymes are found as monomers, heterodimers, and homodimers (**Table 1**)  Summary of E1 and E2 enzymes for ubiquitin-like modifiersUbISG15SUMONEDD8URM1UFM1ATG8/ATG12

Paper: PMC8952880
